Source: Rummagene, which extracts columns of genes from supplementary tables. Genes are given as human symbols even where the study used another organism, and not in the table's order.

Genes (20): TAS2R38, TAS2R40, TAS2R3, TAS2R46, TAS2R4, TAS2R10, TAS2R30, TAS2R8, TAS2R16, TAS2R9, TAS2R50, TAS2R43, TAS2R14, TAS2R31, TAS2R5, TAS2R1, TAS2R7, TAS2R39, TAS2R13, TAS2R20
Column: fnut-08-683627.nxml--Receptor
Caption: assay buffer. The complete list of compounds used as TAS2R references is reported in **Table 1**  List of reference compounds used as agonists for the human TAS2R receptors in vitro assaysTAS2R1TAS2R3TAS2R4TAS2R5TAS2R7TAS2R8TAS2R9TAS2R10TAS2R13TAS2R14TAS2R16TAS2R20TAS2R30TAS2R31TAS2R38TAS2R39TAS2R40TAS2R43TAS2R46TAS2R50

Paper: PMC8298857
